Paper: PMC10663445 (part 2 of 2)
Source: Rummagene, which extracts columns of genes from supplementary tables. Genes are given as human symbols even where the study used another organism, and not in the table's order.

Column: 41467_2023_43293_MOESM4_ESM.xlsx-Table_7_-_DEGs_in_hiPSC_neurons-Digoxin_3_vs_3_log2FC_2_adjP_0_05
Caption: Across 6 batches, we generated miRNA profiles for **1**  Supplementary Data
Genes (1180): ABCA1, ABCC1, ABCE1, ABCF3, ABHD3, ABR, ACTA1, ACTN2, ACTN3, ACVR1C, ADAM32, ADAT3, ADCY10, ADGRE5, ADIPOR1, ADM2, ADM5, ADNP2, AEBP1, AEN, AFF4, AGO2, AHCTF1, AHR, AHSA1, AJUBA, AKT1S1, ALDH8A1, ALDOA, ALG2, ALYREF, AMD1, AMMECR1L, ANGPTL4, ANKHD1, ANKHD1-EIF4EBP3, ANKLE1, ANKLE2, ANKRD11, ANKRD33B, ANXA1, AOC2, AOC3, APOE, AQP3, ARAP2, ARC, ARF4, ARFGEF2, ARHGAP30, ARHGEF17, ARL5B, ARPC5L, ARRDC3, ARSJ, ARTN, ASAP1, ASH1L, ASXL2, ATAD5, ATF1, ATF3, ATF4, ATF5, ATG101, ATG14, ATG4D, ATP11B, ATP13A3, ATP1A1, ATP1B3, ATP2A1, ATP6V0B, ATP6V0C, ATP6V0D1, ATP6V0E1, ATP6V1B2, ATP6V1C1, ATP6V1G1, ATXN1L, AURKC, AVIL, AVPI1, AXIN1, AXL, B2M, B3GALNT2, B3GNT2, B3GNT4, B3GNT6, B4GALT1, B4GALT3, BAG3, BAHD1, BAIAP2, BAIAP2L1, BATF3, BAZ1A, BAZ2A, BCAT2, BCL10, BCL2L12, BCL3, BEST2, BICDL2, BIRC3, BMP8B, BNIP1, BRD4, BRI3, BRIX1, BRPF1, BRPF3, BSCL2, BTF3, BTG3, BTK, BTLA, BUD23, BUD31, C11orf98, C1QTNF12, C1orf116, C1orf162, C3orf52, C5AR1, C9orf152, CA2, CACTIN, CALR, CAPN15, CARD10, CARD9, CASS4, CATSPERG, CAV1, CAVIN1, CBL, CBX4, CCDC125, CCDC154, CCDC17, CCDC47, CCDC59, CCDC62, CCDC85B, CCDC86, CCDC9, CCN1, CCN2, CCND1, CCND2, CCNE1, CCNK, CCNL1, CCNP, CCNT1, CD14, CD164, CD200R1, CD28, CD44, CD63, CD79A, CDC25A, CDC42EP1, CDC6, CDCA2, CDK11A, CDK7, CDKL1, CDKN1A, CDR2, CEACAM19, CEBPB, CEL, CEMIP, CENPL, CENPN, CEP20, CEP85L, CEP95, CERT1, CES3, CFAP119, CFAP20, CFAP251, CFAP53, CFP, CGAS, CHD1, CHD2, CHKA, CHORDC1, CHRNA10, CHUK, CKS2, CLCF1, CLDN1, CLDN19, CLDN4, CLDN6, CLIC4, CLPTM1, CMYA5, CNKSR1, CNTF, COBL, COL12A1, COL13A1, COPS9, COQ10B, COX6B2, CPD, CPED1, CPNE9, CPT1A, CRABP2, CRAMP1, CREB3L1, CREB3L2, CREB5, CREBBP, CREBRF, CRKL, CRTC2, CRY1, CRYAB, CSKMT, CSRNP1, CTDSPL2, CTNNAL1, CTRB2, CTRC, CTSC, CTSK, CUL3, CUTA, CWC22, CX3CL1, CXCR1, CYB561D2, CYB5D1, CYP27B1, CYSTM1, DAZAP2, DCAF4L1, DCP1A, DCUN1D3, DDN, DDR2, DDX21, DDX27, DDX39A, DDX47, DEDD2, DES, DHH, DHX15, DIAPH3, DLL4, DLX2, DMPK, DMWD, DNA2, DNAAF1, DNAH12, DNAH2, DNAJA1, DNAJB1, DNAJB4, DNAJB6, DNAJC2, DNAJC21, DNAJC27, DNAJC3, DNHD1, DNTTIP2, DOHH, DPPA2, DUOX2, DUS3L, DUSP1, DUSP3, DUSP4, DUSP5, DUSP8, DYNLL1, DYRK3, EAF1, ECSIT, EDEM1, EFCAB12, EFNA1, EGR1, EGR2, EGR3, EHD4, EIF1, EIF1B, EIF2AK3, EIF2B2, EIF2B5, EIF3A, EIF4A1, EIF4A3, EIF5, EIF5A, EIF5AL1, ELF1, ELF4, ELK1, ELL, ELL2, ELMO3, EMC7, EMC8, EMC9, EMILIN2, EMP1, EMP3, EOGT, EP300, EPHA1, EPHA2, ERAS, ERBB3, ERCC6L, ERF, ERRFI1, ESAM, ETF1, ETS1, ETV3, ETV4, ETV5, EXPH5, FAM117A, FAM222A, FAM229A, FAM53A, FAS, FASTKD5, FBRS, FBXL12, FBXO33, FBXW10, FBXW7, FEM1A, FERMT3, FGF18, FGF2, FGFR1OP2, FGFRL1, FHIP1A, FHL2, FILIP1L, FITM1, FKBP4, FLCN, FLNC, FNBP4, FNDC3B, FNIP1, FOS, FOSB, FOSL1, FOSL2, FOXD1, FOXN2, FSCN3, FTL, FUT1, FUT3, FUT6, GABPB1, GABRR2, GADD45A, GADD45B, GAL3ST1, GALR3, GARIN1A, GARIN5B, GATAD2A, GATAD2B, GBE1, GCLC, GCM1, GDF9, GDPD3, GEM, GET3, GET4, GGCX, GJC2, GLA, GLIS2, GMEB2, GNG5, GNL2, GNRH1, GOLGA6A, GOLGA6B, GP5, GPAT3, GPATCH3, GPN2, GPNMB, GPR157, GPR3, GPR35, GPR62, GPR75, GPRC5A, GRB7, GRIN2C, GRIN3B, GRK7, GRM4, GRPEL1, GRTP1, GTF2H1, GZMM, H1-2, H1-4, H2AC11, H2AC6, H2AC8, H2AZ1, H2BC12, H2BC15, H2BC18, H2BC5, H2BC9, H3C6, H4C15, H4C5, H4C8, HACD1, HAP1, HBEGF, HBP1, HCFC1, HCFC1R1, HDAC1, HDGFL1, HECA, HELZ, HERC5, HERPUD1, HEXB, HGD, HIC1, HIC2, HIF1A, HINFP, HM13, HMGA2, HMOX1, HNRNPC, HPX, HRAS, HS3ST2, HSBP1L1, HSD3B7, HSP90AA1, HSP90AB1, HSP90B1, HSPA4, HSPA4L, HSPA5, HSPA6, HSPB1, HSPB9, HSPE1-MOB4, HSPH1, HTR1D, IAH1, ICAM1, ID1, IER2, IER5, IER5L, IFITM10, IGF2BP2, IGF2R, IGFBP3, IKBIP, IKZF5, IL11, IL12A, IL13RA2, IL18BP, IL20RB, IL6R, ILRUN, ING2, INO80D, INSIG1, INTS2, INTS6, IP6K1, IQGAP1, IQUB, IRAK2, IRS2, ISG20, IST1, ITGA5, ITGA7, ITGAL, JAM3, JDP2, JMJD6, JOSD1, JUN, JUNB, KBTBD2, KCMF1, KCND1, KCNJ14, KCNJ4, KCNK12, KCP, KCTD14, KCTD9, KDM2A, KDM5C, KDM6A, KDR, KIF20B, KIF5B, KIFC3, KLF10, KLF2, KLF4, KLF5, KLF6, KLHL11, KLHL15, KLHL21, KLHL24, KLRD1, KMT2A, KMT2B, KMT5A, KPNA2, KRT10, KRTCAP3, LAG3, LAMC1, LAMP1, LAMP2, LARP1B, LARP4, LATS2, LBHD1, LDLR, LGALS3, LGALS9, LIF, LMAN1, LMNA, LMTK2, LRG1, LRIF1, LRRC59, LRRC66, LRRC70, LRRC8A, LRRN4CL, LSMEM1, LSMEM2, LSR, LTB4R, LVRN, LY75, LYPD3, MAFF, MAFG, MAFK, MAGEB17, MANBA, MAP1LC3B, MAP1LC3B2, MAP2K1, MAP2K3, MAP3K2, MAP7D2, MBNL1, MBNL2, MCAM, MCOLN1, MDM2, ME3, MED1, MED10, MED26, MEF2D, MEIOC, MEP1B, MEX3C, MFSD2A, MGARP, MGST1, MKLN1, MKNK2, MMP14, MMP25, MMRN2, MOB1A, MRNIP, MROH6, MRPL18, MRPS6, MSRB3, MSX1, MTFP1, MTFR2, MTO1, MVP, MXD1, MYC, MYDGF, MYH9, MYLIP, MYO1C, MYO1D, MYO5B, NAA16, NAA25, NCF1, NCKAP1L, NCOR2, NEB, NECTIN2, NECTIN3, NELFA, NEMP1, NEXN, NFAT5, NFATC2, NFE2L3, NFKB1, NFKBIA, NFKBIB, NFKBIE, NFKBIZ, NFYA, NIP7, NME1-NME2, NOCT, NOL9, NOLC1, NOP10, NOP16, NOP2, NOP56, NOP58, NOTUM, NPC1, NPC1L1, NPIPA1, NPIPB11, NPIPB3, NPIPB4, NPIPB5, NPIPB6, NPM1, NPR3, NPTX1, NQO1, NR1D1, NR1D2, NR4A1, NUFIP2, NUP58, NUP88, NUP98, NUPR1, NUTM2F, NWD1, NXF1, OAZ1, ODC1, OPA3, OPRD1, ORC1, ORC6, OSCP1, OSER1, OSGIN1, OSM, OSTM1, OTUD1, OTUD3, OTUD7B, OVGP1, P2RY11, P3H2, P4HB, PAF1, PANK2, PANK4, PAPPA, PAXBP1, PBX4, PCF11, PCGF2, PCID2, PDE10A, PDE6G, PDK4, PDRG1, PDZK1, PEAK1, PEAR1, PEPD, PER1, PER2, PFDN2, PHF19, PHF24, PHF8, PHKG1, PHKG2, PHLDA1, PHLDB3, PHRF1, PI4K2A, PIEZO1, PIM1, PIM2, PIM3, PIP4K2C, PIP5K1A, PIWIL2, PLA2G15, PLA2G4C, PLAUR, PLEKHA4, PLEKHF2, PLIN4, PLK1, PLK2, PLK3, PLPBP, PMAIP1, PNO1, PNP, PNPLA1, PNPLA2, POLG2, POLR1C, POLR1F, POLR2A, POLR2L, POTEE, POU4F3, PPAN, PPAT, PPIF, PPM1D, PPP1CC, PPP1R13L, PPP1R15A, PPP1R15B, PPP1R37, PPP2R2A, PPP2R2D, PPRC1, PPTC7, PRC1, PRKCH, PRKD2, PRNP, PROSER2, PRR19, PRSS23, PRXL2C, PSMD12, PSMD6, PSME4, PSPC1, PSPN, PTBP1, PTGER3, PTGR1, PTGS2, PTPN6, PTPRH, PTRH2, PTTG1, PUF60, PXDC1, PYGM, QSOX2, RAB11FIP1, RAB11FIP5, RAB21, RAB22A, RAB39A, RAB3IL1, RAB5IF, RAB7A, RABGGTB, RARA, RASD1, RASL11A, RASSF1, RASSF8, RAVER1, RBBP6, RBM14-RBM4, RBM15, RBM24, RBM38, RBPMS, RC3H1, RCC1, REEP3, REL, RELB, RELT, REST, REXO1, RFLNB, RGPD2, RGPD6, RHBDD3, RHBDF1, RINL, RIOK3, RIT1, RLF, RMND5A, RNASEK, RNF10, RNF11, RNF114, RNF149, RNF169, RNF185, RNF6, RPL22L1, RPS10-NUDT3, RPS6KA1, RPS6KB1, RRAD, RRAGC, RRM2B, RRP12, RRP8, RSL1D1, RSRC2, RTN4RL2, RUNX2, RYBP, S100A6, SACK1D, SACK1G, SAMD4A, SAR1B, SAT1, SBDS, SBNO1, SBNO2, SCAF4, SCAF8, SCLY, SCML1, SCML2, SCN11A, SCN8A, SDC4, SEC14L2, SEC24A, SEC24D, SEC61B, SELPLG, SEM1, SEMA4A, SERPINB9, SERPINC1, SERPINE1, SERPINH1, SERTAD1, SERTAD2, SERTAD3, SESN2, SETD1A, SF1, SF3B4, SFN, SGMS2, SH2D3C, SH3BP1, SIGLEC1, SIK1, SIRT1, SIRT7, SIX1, SIX4, SKIC2, SKIL, SLC17A7, SLC19A2, SLC20A1, SLC23A3, SLC25A25, SLC25A33, SLC25A44, SLC2A9, SLC31A1, SLC35G2, SLC38A2, SLC39A14, SLC3A1, SLC3A2, SLC4A5, SLC5A3, SLC5A5, SLC6A20, SLC6A6, SLC6A8, SLC71A1, SLC7A2, SLC7A5, SLC7A9, SLC9A5, SLFNL1, SLK, SMAD3, SMAD7, SMCR8, SMG1, SMIM24, SMNDC1, SMPD4, SNAI1, SNAPC1, SNAPC2, SNIP1, SNRPB, SNTB2, SNX16, SNX8, SOCS5, SON, SOWAHD, SOX15, SPACDR, SPDYA, SPDYE16, SPHK1, SPNS1, SPRY2, SPRY4, SPSB1, SPTY2D1, SQOR, SQSTM1, SRD5A2, SREBF2, SREK1IP1, SRF, SRPRA, SRRM5, SRRT, SRXN1, SSH3, SSU72, ST8SIA5, STARD8, STIP1, STK17B, STK35, STK40, STOM, STRAP, STRN3, STX3, STX5, STXBP2, SURF4, SWAP70, SYDE2, SYNDIG1L, SYNE3, SYNJ2, SYTL1, TAF13, TAF1D, TAF3, TAF5, TAF7, TAF8, TBC1D22B, TBX19, TBX21, TCAP, TCIRG1, TCTN3, TEAD1, TEKT3, TENT4B, TENT5C, TET3, TEX10, TEX15, TF, TFB2M, TFE3, TFEB, TFPI2, THAP1, THAP3, THBS1, THOC6, TIAM2, TIGAR, TIMP1, TINCR, TIPARP, TKT, TMBIM6, TMED7-TICAM2, TMEM126A, TMEM183A, TMEM204, TMEM217, TMEM225B, TMEM236, TMEM269, TMEM38B, TMEM39A, TMEM81, TMEM86B, TMEM88, TMPRSS9, TMT1B, TMTC1, TNFAIP3, TNFRSF10B, TNFRSF10C, TNFRSF10D, TNFRSF12A, TNFSF13B, TNFSF9, TNK1, TOB2, TOPORS, TOR1AIP1, TPST2, TPTE2, TPX2, TRAPPC8, TRIAP1, TRIM14, TRIM28, TRIM72, TRIM73, TRIP12, TRIP6, TRIR, TRMT1, TRPM7, TRPS1, TSC1, TSC22D2, TSPAN31, TSPYL2, TSSC4, TTC39A, TUBA4A, TUBB4B, TUBB6, TUFT1, TVP23B, TWNK, TXNDC5, TXNL4B, TXNRD1, TYW1B, U2AF1, UAP1L1, UBAP1, UBE2C, UBE2S, UBN1, UBQLNL, UBR1, UBR4, UBR5, UBTD1, UBXN7, UCN2, UHMK1, ULBP1, UQCC5, USHBP1, USP36, USP45, UTP20, UTP4, UVRAG, VAMP8, VCL, VGF, VPS11, VWCE, WAPL, WAS, WASF2, WASHC2A, WASHC2C, WDR20, WDR43, WDR62, WHAMM, WNK4, WNT11, WNT9A, WWC2, WWTR1, XBP1, XPO4, XYLT1, YAP1, YARS2, YBX3, YOD1, YPEL2, YPEL5, YRDC, YTHDF3, YY1, YY1AP1, ZBTB11, ZBTB2, ZBTB21, ZBTB43, ZBTB7B, ZC3H11A, ZC3H12A, ZC3H12D, ZC3H18, ZDBF2, ZFP36, ZFTRAF1, ZFX, ZFYVE1, ZMYM5, ZMYND10, ZNF121, ZNF134, ZNF143, ZNF207, ZNF26, ZNF263, ZNF317, ZNF335, ZNF367, ZNF394, ZNF410, ZNF432, ZNF433, ZNF439, ZNF442, ZNF622, ZNF625, ZNF628, ZNF654, ZNF724, ZNF77, ZNF844, ZNF850, ZNF90, ZNRF3, ZSCAN25

Column: 41467_2023_43293_MOESM4_ESM.xlsx-Table_7_-_DEGs_in_hiPSC_neurons-Oleandrin_3_vs_3_log2FC_2_adjP_0_05
Caption: Across 6 batches, we generated miRNA profiles for **1**  Supplementary Data
Genes (1270): ABCA1, ABCC1, ABCE1, ABCF3, ABHD3, ABR, ACTA1, ACTN2, ACTN3, ACVR1C, ADAM32, ADAT3, ADCY10, ADGRE5, ADIPOR1, ADM2, ADM5, ADNP2, AEBP1, AEN, AFF4, AGO2, AGO3, AHCTF1, AHR, AHSA1, AJUBA, AKR7L, AKT1S1, ALDH8A1, ALDOA, ALG2, ALYREF, AMD1, AMMECR1, AMMECR1L, ANGPTL4, ANKHD1, ANKHD1-EIF4EBP3, ANKLE1, ANKLE2, ANKRD11, ANKRD33B, ANKRD37, ANXA1, AOC2, AOC3, APOE, AQP3, ARC, ARF1, ARF4, ARFGEF2, ARHGAP30, ARHGEF17, ARID3B, ARIH1, ARL5B, ARPC5L, ARRDC3, ARSJ, ARTN, ASAP1, ASH1L, ASXL2, ATAD5, ATF1, ATF3, ATF4, ATF5, ATG101, ATG14, ATG4D, ATP11B, ATP13A3, ATP1A1, ATP1B3, ATP2A1, ATP6V0B, ATP6V0C, ATP6V0D1, ATP6V0E1, ATP6V1B2, ATP6V1C1, ATP6V1D, ATP6V1G1, ATXN1L, AURKC, AVIL, AVPI1, AXIN1, AXL, B2M, B3GALNT2, B3GNT2, B3GNT4, B3GNT6, B4GALT1, B4GALT3, BAG3, BAHD1, BAIAP2, BAIAP2L1, BATF3, BAZ1A, BAZ2A, BCAT2, BCL10, BCL2L12, BCL3, BEST2, BICDL2, BIRC3, BMP8B, BNIP1, BRAF, BRD4, BRI3, BRIX1, BRPF1, BRPF3, BSCL2, BTF3, BTG3, BTK, BTLA, BUD23, BUD31, C1QTNF12, C1orf116, C1orf162, C3orf52, C5AR1, C9orf152, CA2, CACTIN, CALR, CAPN15, CARD10, CARD9, CASS4, CATSPERG, CAV1, CAVIN1, CBL, CBX4, CBX6, CCDC125, CCDC142, CCDC154, CCDC17, CCDC47, CCDC59, CCDC62, CCDC85B, CCDC86, CCDC88B, CCDC9, CCN1, CCN2, CCND1, CCND2, CCNE1, CCNK, CCNL1, CCNP, CCNT1, CD14, CD164, CD200R1, CD28, CD44, CD63, CD79A, CDC25A, CDC42EP1, CDC6, CDCA2, CDK11A, CDK7, CDKN1A, CDR2, CEACAM19, CEBPB, CEL, CEMIP, CENPL, CENPN, CEP20, CEP85L, CEP95, CERT1, CES3, CFAP119, CFAP20, CFAP251, CFAP53, CFP, CGAS, CHD1, CHD2, CHERP, CHKA, CHORDC1, CHRNA10, CHUK, CKS2, CLCF1, CLDN1, CLDN19, CLDN4, CLDN6, CLIC4, CLPTM1, CMYA5, CNKSR1, CNTF, COBL, COL12A1, COL13A1, COPS9, COQ10B, COTL1, COX6B2, CPD, CPED1, CPNE9, CPT1A, CRABP2, CRAMP1, CREB3L2, CREB5, CREBBP, CREBRF, CRKL, CRTC2, CRY1, CRYAB, CSGALNACT2, CSKMT, CSNK1G1, CSRNP1, CTDP1, CTDSPL2, CTNNAL1, CTRB2, CTRC, CTSC, CTSK, CUL3, CUTA, CWC22, CX3CL1, CXCR1, CYB561D2, CYB5D1, CYP27B1, CYSTM1, DAZAP2, DCAF4L1, DCP1A, DCUN1D3, DDN, DDR2, DDX21, DDX27, DDX39A, DDX47, DEDD2, DES, DHH, DHX15, DIAPH3, DIO3, DLL4, DLX2, DMPK, DMWD, DNA2, DNAAF1, DNAH12, DNAH2, DNAJA1, DNAJB1, DNAJB11, DNAJB4, DNAJB6, DNAJC2, DNAJC21, DNAJC27, DNAJC3, DNHD1, DNTTIP2, DOHH, DPPA2, DSC2, DTNA, DUOX2, DUS3L, DUSP1, DUSP3, DUSP4, DUSP5, DUSP8, DYNLL1, DYRK3, EAF1, ECSIT, EDEM1, EEF1A2, EFNA1, EGR1, EGR3, EHD4, EIF1, EIF1B, EIF2AK3, EIF2B2, EIF2B5, EIF3A, EIF4A1, EIF4A3, EIF5, EIF5A, EIF5AL1, ELF1, ELF4, ELK1, ELL, ELL2, ELMO3, EMC7, EMC8, EMC9, EMILIN2, EMP1, EMP3, EOGT, EP300, EPHA1, EPHA2, ERAS, ERBB3, ERCC6L, ERF, ESAM, ETF1, ETS1, ETV3, ETV4, ETV5, EXPH5, FAM117A, FAM222A, FAM229A, FAM53A, FAS, FASTKD5, FBRS, FBXL12, FBXO32, FBXO33, FBXW10, FBXW7, FEM1A, FERMT3, FGF18, FGF2, FGFR1OP2, FGFRL1, FHIP1A, FHL2, FITM1, FKBP4, FLCN, FLNC, FNBP4, FNDC3B, FNIP1, FOS, FOSB, FOSL1, FOSL2, FOXD1, FOXJ3, FOXN2, FRZB, FSCN3, FTL, FUBP1, FUT1, FUT3, FUT6, G3BP1, GABPB1, GABRR2, GADD45A, GADD45B, GAL3ST1, GALR3, GARIN1A, GARIN5B, GATA2, GATAD2A, GATAD2B, GBE1, GCAT, GCC1, GCLC, GCM1, GDF15, GDPD3, GEM, GET3, GET4, GGCX, GJC2, GLA, GLI3, GLIS2, GMEB2, GNG5, GNL2, GNRH1, GOLGA6A, GOLGA6B, GP5, GPAT3, GPATCH3, GPN2, GPNMB, GPR157, GPR3, GPR35, GPR62, GPR75, GPRC5A, GRB7, GRIN2C, GRIN3B, GRK2, GRK7, GRM4, GRPEL1, GRTP1, GTF2H1, GTPBP4, GZMM, H1-2, H1-4, H2AC11, H2AC6, H2AC8, H2AZ1, H2BC12, H2BC18, H2BC5, H2BC9, H3C6, H4C5, H4C8, HABP4, HACD1, HAP1, HAUS2, HBEGF, HBP1, HBS1L, HCCS, HCFC1, HCFC1R1, HDAC1, HDAC5, HDGFL1, HECA, HEG1, HELZ, HERC5, HERPUD1, HEXB, HGD, HIC1, HIC2, HIF1A, HINFP, HM13, HMGA2, HMOX1, HNRNPC, HNRNPH1, HPX, HRAS, HS3ST2, HSBP1L1, HSD3B7, HSP90AA1, HSP90AB1, HSP90B1, HSPA4, HSPA4L, HSPA5, HSPA6, HSPA8, HSPB1, HSPB9, HSPE1-MOB4, HSPH1, HTR1D, IAH1, IBA57, ICAM1, ID1, IER2, IER5, IER5L, IFITM10, IGF2BP2, IGF2R, IGFBP3, IKBIP, IKZF5, IL11, IL12A, IL13RA2, IL18BP, IL20RB, IL6R, ILRUN, ING2, INO80D, INSIG1, INTS2, INTS6, IP6K1, IQGAP1, IQUB, IRAK2, IRS2, ISG20, IST1, ITGA5, ITGA7, ITGAL, ITGAV, JAM3, JDP2, JMJD6, JOSD1, JUN, JUNB, KBTBD2, KCMF1, KCND1, KCNJ14, KCNJ4, KCNQ4, KCP, KCTD14, KCTD9, KDM2A, KDM5C, KDM6A, KDR, KIF20B, KIF5B, KLF10, KLF2, KLF4, KLF5, KLF6, KLHL11, KLHL15, KLHL21, KLHL24, KLRD1, KMT2A, KMT2B, KMT5A, KPNA2, KRT10, KRTCAP3, LAG3, LAMC1, LAMP1, LAMP2, LARP1B, LARP4, LATS2, LBHD1, LDLR, LGALS3, LGALS9, LIF, LMAN1, LMNA, LMTK2, LRG1, LRIF1, LRRC59, LRRC66, LRRC70, LRRC8A, LRRN4CL, LSM14A, LSMEM1, LSMEM2, LSR, LTB4R, LUZP1, LVRN, LY75, LYPD3, MAFF, MAFG, MAFK, MAGEB17, MAGED4B, MAGT1, MAML1, MAML2, MANBA, MAP1LC3B, MAP1LC3B2, MAP2K1, MAP2K3, MAP3K2, MAP7D2, MBNL1, MBNL2, MCAM, MCOLN1, MDM2, MED1, MED10, MED13L, MED26, MED30, MEF2D, MEIOC, MEP1B, MEX3C, MFSD2A, MGARP, MGST1, MKLN1, MKNK2, MLLT6, MMP14, MMP25, MMRN2, MOB1A, MRNIP, MROH6, MRPL18, MRPS6, MSRB3, MSX1, MTFP1, MTFR2, MTO1, MVP, MXD1, MYC, MYDGF, MYH9, MYLIP, MYLK3, MYO1C, MYO1D, MYO5B, NAA15, NAA16, NAA25, NCF1, NCKAP1L, NCOR2, NEB, NECTIN2, NECTIN3, NELFA, NEXN, NFAT5, NFATC2, NFE2L3, NFKB1, NFKBIA, NFKBIB, NFKBIE, NFKBIZ, NFYA, NIP7, NME1-NME2, NOB1, NOCT, NOL9, NOLC1, NOP10, NOP16, NOP2, NOP56, NOP58, NOTUM, NPC1, NPC1L1, NPIPB11, NPIPB3, NPIPB4, NPIPB5, NPIPB6, NPM1, NPR3, NPTX1, NQO1, NR1D1, NR1D2, NR4A1, NRF1, NT5DC3, NUFIP2, NUMB, NUP58, NUP88, NUP98, NUPR1, NUTM2F, NWD1, NXF1, NXT1, OAZ1, ODC1, OPA3, OPRD1, ORC1, ORC6, OSCP1, OSER1, OSGIN1, OSM, OSTM1, OTUD1, OTUD3, OTUD7B, OVGP1, P2RY11, P3H2, P4HB, PAF1, PANK2, PANK4, PAPPA, PAXBP1, PBX4, PCF11, PCGF2, PCID2, PDE10A, PDE6G, PDK4, PDRG1, PDZK1, PEAK1, PEAR1, PEPD, PER1, PER2, PERP, PFDN2, PHF19, PHF24, PHF8, PHIP, PHKG1, PHKG2, PHLDA1, PHLDB3, PI4K2A, PIEZO1, PIM1, PIM2, PIM3, PIP4K2C, PIP5K1A, PIWIL2, PLA2G15, PLA2G4C, PLAU, PLAUR, PLEKHF2, PLIN3, PLIN4, PLK1, PLK2, PLK3, PLPBP, PMAIP1, PNO1, PNOC, PNP, PNPLA1, PNPLA2, POLG2, POLR1C, POLR1F, POLR2A, POLR2L, POTEE, POU4F3, PPAN, PPAT, PPIF, PPM1D, PPP1CC, PPP1R13L, PPP1R15A, PPP1R15B, PPP1R37, PPP2R2A, PPP2R2D, PPRC1, PPTC7, PRC1, PRDX1, PRKCH, PRKD2, PRNP, PROSER2, PRP4K, PRPF38A, PRR19, PRSS23, PRXL2C, PSMD12, PSMD6, PSME4, PSPC1, PSPN, PTBP1, PTGER3, PTGR1, PTGS2, PTPN6, PTPRH, PTRH2, PTTG1, PXDC1, PYGM, QSOX2, RAB11FIP1, RAB11FIP5, RAB21, RAB22A, RAB39A, RAB3IL1, RAB5IF, RAB7A, RABGEF1, RABGGTB, RAD54L2, RARA, RASD1, RASL11A, RASSF1, RASSF8, RAVER1, RBBP6, RBM14-RBM4, RBM15, RBM24, RBM38, RBPMS, RC3H1, RCC1, RCOR1, REEP3, REL, RELB, RELT, REST, REXO1, RFLNB, RGPD2, RGPD6, RGPD8, RGS16, RHBDD3, RHBDF1, RICTOR, RINL, RIOK3, RIT1, RLF, RLIM, RMND5A, RNF10, RNF11, RNF114, RNF149, RNF169, RNF185, RNF6, RPL22L1, RPS10-NUDT3, RPS6KA1, RPS6KB1, RRAD, RRAGC, RRM2B, RRN3, RRP12, RRP8, RSL1D1, RSRC2, RTN4RL2, RUNX2, RYBP, S100A6, SACK1D, SACK1G, SAFB2, SAMD4A, SAR1B, SAT1, SBDS, SBNO1, SBNO2, SCAF4, SCAF8, SCLY, SCML1, SCML2, SCN11A, SCN8A, SDC4, SEC14L2, SEC24A, SEC24D, SEC61B, SELENOS, SELPLG, SEM1, SEMA4A, SERPINB9, SERPINC1, SERPINE1, SERTAD1, SERTAD2, SERTAD3, SESN2, SETD1A, SF1, SF3B4, SFN, SGMS2, SH2D3C, SH3BP1, SIGLEC1, SIK1, SIRT1, SIRT7, SIX1, SIX4, SKIL, SLC17A7, SLC19A2, SLC20A1, SLC23A3, SLC25A25, SLC25A26, SLC25A33, SLC25A44, SLC2A3, SLC2A9, SLC31A1, SLC35A2, SLC35G2, SLC38A2, SLC39A14, SLC3A1, SLC3A2, SLC4A5, SLC5A3, SLC5A5, SLC6A6, SLC6A8, SLC71A1, SLC7A1, SLC7A2, SLC7A5, SLC7A9, SLC9A1, SLC9A5, SLFNL1, SLK, SLMAP, SMAD3, SMAD7, SMCR8, SMG1, SMIM24, SMNDC1, SMPD4, SNAI1, SNAPC1, SNAPC2, SNIP1, SNRPB, SNTB2, SNX16, SNX8, SOCS1, SOCS5, SON, SOWAHD, SOX15, SOX2, SPACDR, SPDYA, SPDYE16, SPHK1, SPNS1, SPRY2, SPRY4, SPSB1, SPTY2D1, SQOR, SQSTM1, SRD5A2, SREBF2, SREK1IP1, SRF, SRPRA, SRRM5, SRRT, SRXN1, SSH3, SSR3, SSU72, ST8SIA5, STARD8, STIP1, STK17B, STK35, STK40, STOM, STRAP, STRN3, STX3, STX5, STXBP2, SUPT6H, SURF4, SWAP70, SYDE2, SYNDIG1L, SYNE3, SYNJ2, SYTL1, TAF13, TAF1D, TAF3, TAF5, TAF7, TAF8, TBC1D22B, TBX19, TBX21, TCAP, TCTN3, TEAD1, TEKT3, TENT4B, TENT5C, TET2, TET3, TEX10, TEX15, TF, TFB2M, TFE3, TFPI2, TFRC, TGFB1, THAP1, THAP3, THBS1, THBS2, THOC6, TIAM2, TIGAR, TIGD3, TIMM44, TIMP1, TINCR, TIPARP, TKT, TMBIM6, TMED5, TMED7-TICAM2, TMEM126A, TMEM158, TMEM183A, TMEM204, TMEM217, TMEM225B, TMEM236, TMEM259, TMEM269, TMEM38B, TMEM39A, TMEM81, TMEM86B, TMEM88, TMPRSS9, TMT1B, TMTC1, TNFAIP3, TNFRSF10B, TNFRSF10C, TNFRSF10D, TNFRSF12A, TNFSF13B, TNFSF9, TNN, TOB2, TOGARAM1, TOM1, TOMM40, TOPORS, TOR1AIP1, TPST2, TPTE2, TPX2, TRAM1, TRAPPC8, TRIAP1, TRIB1, TRIM14, TRIM28, TRIM72, TRIM73, TRIP12, TRIP6, TRIR, TRMT1, TRPM7, TRPS1, TSC1, TSC22D2, TSPAN31, TSPYL2, TSSC4, TTC39A, TUBA4A, TUBB4B, TUBB6, TUFT1, TUT7, TVP23B, TWNK, TWSG1, TXNDC5, TXNL4B, TXNRD1, TYW1B, U2AF1, UAP1L1, UBAP1, UBE2C, UBE2S, UBN1, UBQLNL, UBR1, UBR4, UBR5, UBTD1, UBXN7, UCN2, UHMK1, ULBP1, UPP1, UQCC3, UQCC5, USHBP1, USP36, USP45, UTP20, UTP4, UVRAG, VAMP8, VCL, VCPKMT, VGF, VPS11, VWCE, WAPL, WASF2, WASHC2A, WASHC2C, WDR20, WDR43, WDR62, WEE1, WHAMM, WNK4, WNT9A, WWC2, WWTR1, XBP1, XPO4, XPO6, XYLT1, YAP1, YARS2, YBX3, YOD1, YPEL2, YPEL5, YRDC, YTHDF1, YTHDF3, YY1, YY1AP1, ZBTB11, ZBTB2, ZBTB21, ZBTB34, ZBTB40, ZBTB43, ZBTB7A, ZBTB7B, ZC3H11A, ZC3H12A, ZC3H12D, ZC3H18, ZDBF2, ZDHHC18, ZFP36, ZFP36L1, ZFTRAF1, ZFX, ZFYVE1, ZMYM5, ZMYND10, ZNF121, ZNF134, ZNF143, ZNF207, ZNF26, ZNF263, ZNF264, ZNF300, ZNF317, ZNF335, ZNF367, ZNF394, ZNF410, ZNF430, ZNF432, ZNF433, ZNF439, ZNF442, ZNF622, ZNF628, ZNF654, ZNF724, ZNF77, ZNF844, ZNF850, ZNRF3, ZSCAN25

Column: 41467_2023_43293_MOESM4_ESM.xlsx-Table_7_-_DEGs_in_hiPSC_neurons-Proscillaridin_A_3_vs_3_log2FC_2_adjP_0_05
Caption: Across 6 batches, we generated miRNA profiles for **1**  Supplementary Data
Genes (1011): ABCA1, ABCC1, ABCE1, ABCF3, ACTA1, ACTN3, ACVR1C, ADAM12, ADAM32, ADAMTS1, ADAT3, ADCY10, ADGRE5, ADM5, ADNP2, AEBP1, AEN, AFF4, AGO2, AGTR1, AHCTF1, AHR, AJUBA, AKT1S1, ALDH8A1, ALDOA, ALG2, ALYREF, AMD1, ANGPTL4, ANKHD1-EIF4EBP3, ANKLE1, ANKRD11, ANKRD33B, ANXA1, AOC2, AOC3, APOE, AQP3, ARC, ARF4, ARHGAP23, ARL5B, ARSJ, ASAP1, ASH1L, ASXL2, ATAD5, ATF1, ATF3, ATF4, ATG101, ATG14, ATG4D, ATP11B, ATP13A3, ATP1A1, ATP1B3, ATP2A1, ATP6V0C, ATP6V0D1, ATP6V0E1, ATP6V1B2, ATP6V1C1, ATXN1L, AURKC, AVIL, AVPI1, AXL, B2M, B3GALNT2, B3GNT2, B3GNT4, B3GNT6, B4GALT1, B4GALT3, BAG3, BAHD1, BAIAP2, BAIAP2L1, BATF3, BAZ1A, BAZ2A, BCAT2, BCL2L12, BCL3, BEST2, BICDL2, BIRC3, BMP8B, BRD4, BRI3, BRIX1, BRPF1, BSCL2, BTG3, BTK, BTLA, BUD23, BUD31, C1QTNF12, C1orf116, C1orf162, C3orf52, C5AR1, C9orf152, CA2, CARD10, CARD9, CASS4, CATSPERG, CAV1, CAVIN1, CBL, CBX4, CCDC125, CCDC154, CCDC17, CCDC47, CCDC62, CCDC85B, CCDC86, CCDC88B, CCDC9, CCN1, CCN2, CCND1, CCND2, CCNK, CCNL1, CCNP, CCNT1, CD14, CD164, CD200R1, CD28, CD44, CD63, CD79A, CDC25A, CDC42EP1, CDK11A, CDK7, CDKN1A, CDR2, CEACAM19, CEBPB, CEBPD, CEL, CEMIP, CENPL, CENPN, CEP20, CEP85L, CFAP119, CFAP251, CFAP53, CFP, CGAS, CHD1, CHD2, CHKA, CHORDC1, CHRNA10, CKS2, CLCF1, CLDN1, CLDN19, CLDN4, CLDN6, CLIC4, CLPTM1, CMYA5, CNKSR3, CNTF, COBL, COL12A1, COL13A1, COPS9, COQ10B, COX6B2, CPD, CPED1, CPT1A, CRABP2, CREB3L2, CREB5, CREBRF, CRKL, CRTC2, CRY1, CRYAB, CSRNP1, CTDP1, CTNNAL1, CTRB2, CTRC, CTSC, CTSK, CUL3, CUTA, CXCR1, CYB561D2, CYB5D1, CYP27B1, CYSTM1, DAZAP2, DCAF4L1, DCP1A, DCUN1D3, DDN, DDR2, DDX21, DDX24, DDX27, DDX39A, DDX47, DEDD2, DES, DHH, DIO3, DKK1, DLL4, DLX2, DNAH2, DNAJA1, DNAJB1, DNAJB4, DNAJC27, DNAJC3, DNHD1, DNTTIP2, DOHH, DPPA2, DSC2, DUOX2, DUS3L, DUSP1, DUSP10, DUSP3, DUSP4, DUSP5, DUSP8, DYRK3, EDEM1, EEF1A2, EFNA1, EGR1, EGR2, EGR3, EHD4, EIF1, EIF1B, EIF2AK3, EIF2B2, EIF4A1, EIF4A3, EIF5A, EIF5AL1, ELF1, ELF4, ELK1, ELL, ELL2, ELMO3, EMC7, EMC8, EMC9, EMILIN2, EMP1, EMP3, EOGT, EP300, EPAS1, EPHA1, EPHA2, ERAS, ERBB3, ERCC6L, ERF, ESAM, ETF1, ETS1, ETV3, ETV4, ETV5, EXPH5, FAM117A, FAM222A, FAM53A, FAS, FASTKD5, FBXL12, FBXO32, FBXO33, FBXW10, FEM1A, FERMT3, FGF18, FGF2, FGFRL1, FHIP1A, FHL2, FILIP1L, FITM1, FKBP4, FLCN, FLNC, FNBP4, FNDC3B, FNIP1, FOS, FOSB, FOSL1, FOSL2, FOXD1, FSCN3, FTL, FUT3, FUT6, GABPB1, GABRR2, GADD45A, GADD45B, GAL3ST1, GALR3, GARIN1A, GARIN5B, GATA2, GATAD2B, GBE1, GCC1, GCLM, GCM1, GDF15, GDPD3, GEM, GET4, GGCX, GJC2, GLA, GLIS2, GMEB2, GNG5, GNL2, GNRH1, GOLGA6A, GOLGA6B, GP5, GPAT3, GPATCH3, GPN2, GPNMB, GPR157, GPR3, GPR35, GPR62, GPR75, GPRC5A, GRB7, GRIN3B, GRK7, GRM4, GRPEL1, GRTP1, GTF2H1, GZMM, H1-2, H1-4, H2AC11, H2AC6, H2AC8, H2AZ1, H2BC12, H2BC18, H2BC5, H2BC9, H3C6, H4C5, H4C8, HACD1, HAP1, HBEGF, HBP1, HCFC1, HCFC1R1, HDGFL1, HECA, HEG1, HERC5, HERPUD1, HEXB, HGD, HIC1, HIC2, HIF1A, HINFP, HMGA2, HMOX1, HNRNPC, HPX, HRAS, HS3ST2, HS3ST3A1, HSD3B7, HSP90AB1, HSP90B1, HSPA4, HSPA5, HSPA6, HSPB1, HSPB9, HSPE1-MOB4, HSPH1, HTR1D, IAH1, ICAM1, ID1, IER2, IER5, IER5L, IFITM10, IGFBP3, IKBIP, IL11, IL12A, IL20RB, IL6R, ILRUN, ING2, INSIG1, INTS6, IP6K1, IQGAP1, IRAK2, IRS2, ISG20, IST1, ITGA5, ITGA7, ITGAL, ITPRIP, JMJD6, JOSD1, JUN, JUNB, KCNB1, KCND1, KCNJ14, KCNJ2, KCNK12, KCP, KCTD14, KDM2A, KDM5C, KDM6A, KIF20B, KIF5B, KLF10, KLF2, KLF4, KLF5, KLF6, KLHL11, KLHL15, KLHL21, KLHL24, KLRD1, KMT2B, KMT5A, KRT10, KRTCAP3, LAG3, LAMC1, LAMP2, LARP1B, LARP4, LATS2, LBHD1, LDLR, LGALS3, LGALS9, LIF, LMAN1, LMNA, LMTK2, LRG1, LRRC59, LRRC66, LRRC70, LRRC8A, LRRN4CL, LSMEM1, LSMEM2, LSR, LTB4R, LVRN, LY75, LYPD3, MAFF, MAFG, MAFK, MAGEB17, MAP1LC3B, MAP1LC3B2, MAP2K1, MAP2K3, MAP3K2, MARF1, MBNL1, MBNL2, MCAM, MCOLN1, MDM2, ME1, ME3, MED1, MED10, MED26, MEF2D, MEIOC, MEP1B, MFSD2A, MGARP, MGST1, MKNK2, MLLT6, MMP14, MMP25, MOB1A, MRNIP, MROH6, MRPL18, MRPS6, MSANTD1, MSRB3, MTFP1, MTFR2, MTO1, MVP, MXD1, MYC, MYDGF, MYH9, MYLIP, MYO1D, MYO5B, MYOF, NAA16, NAA25, NCF1, NCKAP1L, NCOR2, NEB, NECTIN2, NELFA, NFAT5, NFATC2, NFKB1, NFKBIA, NFKBIB, NFKBIE, NFKBIZ, NFYA, NIP7, NME1-NME2, NOCT, NOLC1, NOP16, NOP2, NOP56, NOP58, NOTUM, NPC1, NPC1L1, NPIPB11, NPIPB3, NPIPB4, NPIPB6, NPM1, NPR3, NPTX1, NQO1, NR1D1, NR1D2, NR4A1, NUFIP2, NUP58, NUP98, NUTM2F, NWD1, NXF1, NXT1, OAZ1, ODC1, OPA3, OPRD1, ORC1, ORC6, OSER1, OSGIN1, OSM, OSTM1, OTUD1, OTUD3, OTUD7B, OVGP1, P2RY11, P3H2, P4HB, PAF1, PANK4, PAPPA, PAXBP1, PCF11, PDE10A, PDE6G, PDK4, PDRG1, PDZK1, PEAK1, PEAR1, PEPD, PER1, PER2, PFDN2, PHF19, PHF24, PHF8, PHKG1, PHLDA1, PHLDB3, PHRF1, PI4K2A, PIEZO1, PIM1, PIM2, PIM3, PIP5K1A, PIWIL2, PLA2G4C, PLAU, PLAUR, PLIN4, PLK1, PLK2, PLK3, PMAIP1, PNO1, PNP, PNPLA1, PNPLA2, POLG2, POLR1C, POLR1F, POLR2A, POLR2L, POTEE, POU4F3, PPAN, PPIF, PPM1D, PPP1CC, PPP1R13L, PPP1R15A, PPP1R15B, PPP1R37, PPP2R2A, PPP2R2D, PPRC1, PPTC7, PRDX1, PRKCD, PRKCH, PRKD2, PROSER2, PRR19, PRSS23, PRXL2C, PSMD12, PSPN, PTBP1, PTCHD4, PTGER3, PTGR1, PTGS2, PTPN6, PTPRH, PTRH2, PTTG1, PUF60, PYGM, QSOX2, RAB11FIP1, RAB11FIP5, RAB21, RAB39A, RAB5IF, RABGGTB, RARA, RASD1, RASL11A, RASSF1, RASSF8, RAVER1, RBBP6, RBM14-RBM4, RBM15, RBM24, RBM38, RBPMS, RC3H1, RCC1, REEP3, REL, RELB, RELT, RFLNB, RGPD2, RGPD6, RHBDD3, RHBDF1, RINL, RIT1, RLF, RMND5A, RNF10, RNF11, RNF114, RNF149, RNF169, RPL22L1, RPS10-NUDT3, RPS6KA1, RRAD, RRAGC, RRM2B, RRN3, RRP12, RRP8, RSL1D1, RUNX2, RYBP, S100A6, SACK1D, SACK1G, SAMD4A, SAR1B, SAT1, SBDS, SBNO1, SCAF4, SCAF8, SCML1, SCML2, SCN11A, SDC4, SEC14L2, SEC24D, SEC61B, SELENOS, SELPLG, SERPINB9, SERPINC1, SERPINE1, SERTAD1, SERTAD2, SERTAD3, SESN2, SETD1A, SF1, SF3B4, SFN, SGMS2, SH2D3C, SH3BP1, SIGLEC1, SIK1, SIRT1, SIRT7, SIX1, SIX4, SKIL, SLC16A10, SLC19A2, SLC20A1, SLC23A3, SLC25A25, SLC25A33, SLC2A9, SLC35A2, SLC35G2, SLC38A2, SLC39A14, SLC3A1, SLC3A2, SLC4A5, SLC5A3, SLC5A5, SLC6A20, SLC6A6, SLC6A8, SLC7A2, SLC7A5, SLC7A9, SLC9A5, SLFNL1, SMAD3, SMCR8, SMIM24, SMNDC1, SNAI1, SNAPC1, SNAPC2, SNIP1, SNRPB, SNTB2, SNX16, SOWAHD, SOX15, SOX2, SPACDR, SPDYA, SPDYE16, SPHK1, SPNS1, SPRY2, SPRY4, SPSB1, SPTY2D1, SQOR, SQSTM1, SRD5A2, SREBF2, SREK1IP1, SRPRA, SRRM5, SRRT, SRXN1, SSH3, SSU72, ST8SIA5, STARD8, STIP1, STK17B, STK35, STK40, STOM, STRN3, STX3, STX5, STXBP2, SURF4, SWAP70, SYDE2, SYNDIG1L, SYNE3, SYNJ2, SYTL1, TAF13, TAF1D, TAF3, TAF5, TAF7, TAF8, TBC1D22B, TBX19, TBX21, TCAP, TENT4B, TENT5C, TET3, TF, TFB2M, TFE3, TFPI2, TFRC, THAP1, THAP3, THBS1, THOC6, TIAM2, TIGAR, TIMP1, TINCR, TIPARP, TKT, TMBIM6, TMED5, TMED7-TICAM2, TMEM158, TMEM204, TMEM217, TMEM225B, TMEM236, TMEM38B, TMEM39A, TMEM81, TMEM86B, TMEM88, TMPRSS9, TMT1B, TMTC1, TNFAIP3, TNFRSF10B, TNFRSF10C, TNFRSF10D, TNFRSF12A, TNFSF13B, TNFSF9, TOB2, TOPORS, TOR1AIP1, TPST2, TPTE2, TRAM1, TRAPPC8, TRIAP1, TRIM14, TRIM28, TRIM72, TRIM73, TRMT1, TRPM7, TRPS1, TSC1, TSC22D2, TSPAN31, TSPYL2, TSSC4, TTC39A, TUBA4A, TUBB4B, TUBB6, TUFT1, TVP23B, TWNK, TXNDC5, TXNL4B, TXNRD1, TYW1B, U2AF1, UAP1L1, UBAP1, UBE2C, UBE2S, UBN1, UBQLNL, UBTD1, UCN2, UHMK1, ULBP1, USHBP1, USP36, UVRAG, VAMP8, VCL, VGF, VPS11, VWCE, WAPL, WASF2, WDR43, WHAMM, WNK4, WNT2B, WNT9A, WWC2, WWTR1, XBP1, XYLT1, YAP1, YARS2, YBX3, YOD1, YPEL2, YPEL5, YRDC, YTHDF3, YY1, YY1AP1, ZBTB11, ZBTB2, ZBTB21, ZBTB43, ZBTB7B, ZC3H11A, ZC3H12A, ZC3H12D, ZDBF2, ZFP36, ZFP36L1, ZMYM5, ZMYND10, ZNF121, ZNF134, ZNF143, ZNF26, ZNF263, ZNF335, ZNF367, ZNF410, ZNF433, ZNF439, ZNF442, ZNF622, ZNF628, ZNF724, ZNF844, ZNF850, ZSCAN25
